Paper: PMC10599805 (part 12 of 18)
Gene lists read by software from the paper's tables and supplementary files (Rummagene). Names were converted to human gene symbols, whatever the organism studied; row order is not kept.

Column: res-133-791-s002.xlsx-Type_I_Myonuclei_DEG-Cluster_3
Genes (678): ABCG1, SNAP23, RAPGEF1, FNIP1, IGFBP5, ZHX2, FBXO40, MYO1E, PDE4D, SLC38A2, MCU, VEGFA, REEP1, HIBADH, ETS2, MB, CAMK2D, AMPD1, RNF157, HP1BP3, ANKRD26, TP63, PTPN3, AR, MT-ND4, CD302, COL6A6, LMOD2, ACSS2, DOP1B, MBNL2, OTUD1, YBX3, COL14A1, DAPK2, WIPF3, PDLIM1, CRYAB, PEBP4, WDR37, PPFIBP1, CADM2, BAG3, ZNF423, DDX17, ESRRG, LRIG1, TXNIP, ABCA10, MPV17, PDE7B, PADI2, TEAD1, SIRT2, ENDOD1, OTOGL, RHOBTB3, KCNQ5, MARK4, PRKG1, DLG5, ANKRD28, DEPTOR, ANKH, SEPTIN9, MBNL1, RAB11A, ICA1L, MPPED2, SPTB, SLC16A10, JUN, ME1, IL6R, IER5, AMPD3, P4HA1, NR3C1, SEMA6C, UBC, CHCHD10, CHCHD3, MAST4, TEP1, PPFIA4, PPM1K, ACTN2, NCAM1, ITGB6, RILPL1, MEIS1, MECP2, UNC5D, CYB5R1, SETX, NFATC3, MTSS1, ADGRA3, PPP1R27, PRKCQ, PPTC7, TMEM38B, HTR2B, FBXL13, PABPC4, RETREG1, DOK5, DNAJA4, MYL11, HES1, BTG2, ANKRD1, STK40, SLC60A2, COQ10A, MACROH2A2, PPP1R12B, GNG7, ZNF827, TMTC1, GRB10, EGF, SLC16A7, MDH1, KCNB1, HIF1A, SRSF5, MAP2K6, LRRC7, NR6A1, UBE2G1, TESK2, FNIP2, SLC7A6OS, IGF1R, AHNAK, FOS, COL21A1, BMPR1A, YAP1, EYA4, LRIG3, EPHB1, GRIK1, GHR, NMNAT1, XPO4, CCDC141, RRAD, BSG, ALK, TTLL11, ABCB4, MBP, SMAD9, TATDN3, SRA1, DISC1, WWOX, TXNDC11, FSD2, ZNF704, NR4A1, FILIP1L, TMEM182, EEFSEC, GNPTAB, DNAAF9, SGCE, KCTD1, FHL2, SMAD3, PALMD, EMC3, KLHL41, FOXP2, HDAC4, BCKDHB, NBPF26, OIP5, KCNJ2, ANKRD23, VGLL2, NRIP1, AMMECR1, CDH13, STRIT1, RNF11, AUTS2, ACOT8, IDH2, CACNB2, SORBS1, NDUFS1, MYL12A, STK17A, SH3PXD2A, GBX1, IP6K3, B4GALT5, RGS3, MT-ATP6, GLRX, COX20, ST3GAL2, CKMT2, CEP85L, XPO1, XIRP1, MLXIPL, PIGB, WNK2, CASTOR2, PPP1R3C, KLHL24, GTF2F2, CAMSAP2, KCTD8, ARHGAP26, ANKUB1, JAZF1, PKD2L2, TRIM7, CAP2, LARGE1, MACROD1, SRL, HEMK1, MAFG, SLC7A2, GTF2IRD1, STAG3, NBEA, CEMIP, FANCC, PDE7A, HS3ST5, MAPRE2, OSBPL11, PAM, SPAG16, HSPB1, RUSC2, ASTN2, GLCCI1, VCL, PIK3CB, NRG4, RBFOX2, DIP2C, ATP2A2, TSC22D1, HIVEP3, VWA8, OBSCN, LDLRAD4, ZNF680, LDB3, IGF2R, SBK1, CPT1A, TCF4, GREB1L, IFNAR2, MAMSTR, TXLNB, MCEE, FOXO1, SLC27A1, BCL6, SF3A3, ARHGEF12, PPDPFL, PLIN5, STAU1, FRAS1, MYOT, PRSS23, CCSER2, TMEM135, OXNAD1, SLC7A6, GTF2I, UBE2D1, CRIM1, PDE3A, SESN1, MVB12B, TMEM65, FGGY, SLC22A5, CCDC63, KPNA3, MACROD2, HDDC2, VDAC3, SH3RF3, ZNF710, COX6A2, RIC1, SLC9A8, TBC1D1, GPD1, PPP3CA, CISD1, ZDHHC13, RALGAPA2, RBM20, JAK1, SACS, LARS1, USP2, GLRA1, MAP1LC3B, UQCRC2, TTC19, PARN, ACAT1, MAML3, CNST, GLIPR1L1, STAT3, NNMT, PAIP2B, CATSPERT, ANKRD39, SLC16A4, GAS2, RFTN1, ESCO1, PTP4A1, PRICKLE1, MT-CYB, LPL, NCOA3, DMD, MPC1, RNF13, HSPB7, ASB8, SMARCD3, REC114, ZCCHC2, SOX6, HSPB8, APBB2, ERRFI1, POLR2A, RNF213, SMYD1, KPNA1, GCLM, CHP1, ADCY9, RYR3, REV1, CCR3, PRRX1, ARPP21, MYOZ2, BNC2, SAMD8, TTN, KLF10, LARP4, B3GNT5, PLEC, ZXDC, NFE2L2, ADARB1, EPHX1, MYH7, NCALD, ATP6V1F, TLE4, KCND3, ZNF556, PRKAG2, AGBL3, KDM3B, ESYT2, CA3, SSH2, DGKZ, CMSS1, NEK10, ABLIM2, AGBL1, ETF1, MT-CO3, SYNE1, EXOSC7, TEAD4, PDLIM5, KIAA1671, PPP3CC, IGFN1, PPARGC1A, C14orf39, FHL3, GLIS3, AP4S1, RPLP1, HECTD2, SLC8A3, ACADM, PARM1, TGFB3, MSI2, SLC24A3, CAT, FABP3, TPM3, TPT1, TRIM72, DUSP1, UBE2H, ASB18, LRP1B, NRG2, ITGA3, SOBP, SGMS1, DDX60L, H3-3B, MIDN, MYH6, SPOCK1, AKAP9, MITF, ARHGAP10, UMAD1, IDNK, ABLIM1, DENND2C, MYOZ1, SCAPER, CAND2, IRS1, MROH7, SYT2, ATOH8, RTN4, ALPK2, PHKA1, PLXNA2, SLCO5A1, SLC22A4, ZFP36, ABHD3, GOLGA4, MPP7, ZNF875, ATP1B4, SPPL2A, PRKCE, IFNGR2, ADAMTS19, DRC8, ARG2, MTMR7, PFKFB3, SMTNL2, CCNYL1, HNRNPDL, AFF4, UBR2, FBP2, LRRC39, DYNC2I1, PER1, MCF2L2, MCL1, OVOL2, ATP5F1A, RIF1, SMCO1, ATP1A2, POPDC2, AMD1, PLCL1, ATP5MJ, TOGARAM2, ZFHX3, LGR5, ZNF780B, QKI, FOXP1, SAMD4A, CEBPB, SFXN4, PPARD, BACH1, MT-CO2, NRP1, RDX, AVIL, AIG1, NPHP1, MTUS1, TCF7, ATP5F1C, STARD13, EFCAB13, NFATC1, TGFB1, SPIRE1, NEB, ENAH, SLC25A42, PATJ, SLTM, ANAPC16, ZNF385B, LPP, RBMS3, DNAJC2, UPF3A, ACVR1, FLRT2, MICU1, EMC10, PRKCA, SPDYE21, CMYA5, RPA3, PCMTD1, GABPB2, SUN1, LRRC2, NREP, ACSM6, ZNF638, CBL, SNED1, PLPP1, COX7C, TRAK1, CYSTM1, FKBP5, COQ9, BLCAP, MAX, AASS, MEF2C, JAK2, ABCA1, BICD1, ICE2, GFOD1, RORA, RIN2, NNT, IL12RB2, HDAC5, AZIN1, KLF13, ERBB4, LMCD1, PDE8A, SQSTM1, EIF1, CFAP61, FAM151A, RBL1, PCGF5, PTPRQ, COL4A3, TRPM7, TMEM38A, ACSL1, ZNF516, DECR1, ST6GAL1, TTC23, DNHD1, NFIC, PIK3R1, FAM184B, ABCC9, WDPCP, TENT5A, ATP1B1, ACOT11, TAS1R1, RPL3L, RELL1, MOB3B, MAP3K14, PERM1, WNT9A, ANKRD9, ATP8A1, PPP1R3A, SLC1A3, DST, UNC13C, SEMA6A, TERF2IP, CNNM2, FGD4, AHCYL2, LAD1, FGFR1, EYS, MYOM1, SLC11A2, MYOM2, RASGRP3, SLC38A1, RNF150, DNAJC1, TMEM108, ZNF106, IFT43, SYNPO2, G3BP2, TRIM13, HOOK2, GRIP2, EMG1, ZNRF2, ANGPT2, MAN2A1, NFE2L3, PPP1R1C, BBX, SGCG, EGR1, NOS1, PGM5, MGST3, WHAMM, SLC19A2, FTL, LRRC38, KCP, CD36, HERC1, ANO5, R3HDM1, WSB1, DGKD, SEMA3C, CLIC5, MYH7B, THRB, SCARB2, AGL, NME9, FLNC, RBFOX1, SLC25A34, SPIDR, PREPL, MT-ND3, AOPEP, LMOD1, HK1, CECR2, MYL6B, OGDH, FGF13, HNRNPH1, CRYM, MFGE8, ENOX1, PLCB1, TDRD3, MYBPC1, BCL2L14, NFIB, SFMBT2, CUEDC1, CEP85, CEP192, SEC13, BACH2

Column: res-133-791-s002.xlsx-Type_I_Myonuclei_DEG-Cluster_4
Genes (594): ABHD3, TEAD4, PAM, ANOS1, ANAPC16, RASA4B, HBP1, G3BP2, AGBL3, PHKA1, LRIG1, TAF1, RBFOX2, ATP1B4, BACH2, ATP8A1, RPL31, RNF168, NR3C1, SNAP23, MYLK3, CEP85, FLRT2, FKBP5, BMERB1, IRS1, CEMIP, FOXO1, RASGRP3, MALT1, STRIT1, VGLL2, ATP2A1, MOB3B, IFT81, ZDHHC14, CFAP61, ANO6, BRINP1, AKAP9, THRB, ANO5, MCL1, SRA1, CRYM, SLC22A4, ABCC9, RBMS1, LARP1B, ETFDH, GADL1, SMARCA2, CYSTM1, C4orf54, AMPD1, WNT9A, ZHX2, HDDC2, ZNF385B, RHOT1, FNIP2, PPP1R3B, CAMK2D, SLC16A1, UBC, SLC43A2, SIK3, GTF2IRD1, ACVR1, HADHB, BACH1, MICU1, GPSM2, AAMDC, SIRT2, ATOH8, NEDD4, CAMK2G, BEST3, SGCE, PPARGC1A, CLIP4, MIA2, UMAD1, ERAP1, RYR3, EYS, TEAD1, AASS, MBNL2, TMEM70, ACOT11, LPP, TMEM38A, IFNGR2, KIF21A, DNM1L, TPT1, BLCAP, ASB8, PPDPFL, IRS2, HSPB7, PKD2L2, TLN2, OIP5, TEP1, CRIM1, SGCG, HIBADH, IKZF2, CD38, MCC, TSPAN8, CMBL, MGST3, MYL11, ALK, STK40, PRKCA, SNED1, IGFN1, PLCL1, MYH7B, FAM217A, ANGPT1, RCL1, MKNK2, PDE4D, ERBB4, AOPEP, RB1CC1, TMEM38B, FOXP2, DUSP1, AFF4, IGF1R, AGBL1, PTPN4, SYNPO, EML1, NAALADL2, NCAM1, TLE4, MIDN, ADGRA3, GAS2, SMARCD3, ABCB4, NREP, MAP3K14, BICD1, CHP1, PIK3CB, LDB3, CALD1, RNF213, TRIM63, PTPRQ, PCMTD1, MYOZ3, NRIP1, PLEKHH3, RSRP1, MEF2C, SOX6, PDE7A, LRRC38, SLC9A8, SLC27A1, IP6K3, SLC22A5, PER1, PIGB, CBX1, PDE4B, RBL1, ABCA6, USP54, RNF122, KCTD8, EFCAB13, PRRG1, ANKRD39, MDM2, MT-CO1, PRKCQ, TUT4, SF3A3, RBFOX1, ASTN2, MFGE8, FAR2, TTC3, ANGPTL4, TECR, MACROD2, BTG2, MSI2, SACK1B, ANKH, ABCA10, OXNAD1, MT1X, MYL1, SOBP, KLF13, CADM2, TNNI2, ANKUB1, AZIN1, SLTM, CKM, AIG1, SLCO5A1, CASTOR2, ESRRG, ABLIM2, TNK2, CD99, MPP7, ADAMTS19, ECHDC2, SPG21, CKMT2, RPA3, OPTN, MAP2K6, CALCOCO1, SMYD2, KLHL41, SMTNL2, RDX, SPATS2L, PABPC4, R3HDM2, DOCK10, ACADM, GRIK1, GBX1, EMG1, ULK1, MYH7, UCP3, GABARAPL1, RNF157, TMEM65, PDE3A, TCF4, SPOCK1, ZNF710, SEMA3C, KLF10, PLXNA2, TERF2IP, PTPN3, RBM24, PDE4A, RCSD1, TTN, TGFB3, ANKRD23, ATP2C1, JPH1, IMPA2, ATP6V1F, TCEA3, MIPOL1, MT-ND3, MLF1, KCP, JAZF1, SEMA6D, AQP4, NDUFB9, LNPEP, NRG4, ANKRD1, RFX7, HIVEP2, PPP3CC, BAG3, PPFIBP1, HES1, SEC13, DOP1B, REEP1, TBCK, KLHL31, SMAD9, SPRED2, DGKB, NEK10, GOLPH3, NMNAT1, DNHD1, IDH2, STK17A, TBC1D8, CRYAB, CHD9, DNAJB1, RNLS, RAB10, BICC1, YBX3, ANK1, TXNDC11, TNNT1, NEO1, FTL, MCU, HADHA, RIC1, BCL6, CERS6, MROH7, HSPB1, MLIP, SMYD1, ARHGAP18, DDIT4L, ATP1B1, CDC42BPA, ASB5, UBXN2A, PDK4, TMEM120B, MTSS1, SYNPO2, CYREN, ZNF106, WNK2, LDLRAD4, SOS2, FREM2, EGLN1, MYBPC1, IGF2R, RRAD, XPO4, EGF, PDLIM3, NT5C3A, TOGARAM2, NOS1, FBP2, AMPD3, NBEAL1, KIAA0408, RIN2, GRIP2, GLRA1, SLC7A6, SLC24A3, LRRC39, STARD13, CA3, SRSF5, COX20, DEPTOR, FSD2, MAX, SRL, ACTN2, FAM184B, ENOX1, TRIM13, GPT2, SLC16A4, PLCD4, AKAP1, HDAC9, RIF1, PLEC, IFT43, FRY, LPIN1, JAK2, EGR1, ATG7, SAMD4A, EPC1, PADI2, PDZRN3, WSB1, SLC7A6OS, SEMA6C, COQ10A, CEP128, BCKDHB, PDXDC1, PPM1K, ECPAS, PPP1R3A, GNG7, DPF3, SLC25A25, FOS, PCGF5, SACS, GREB1L, TPM2, GLIPR1L1, ATP2A2, ANKRD26, MYL2, CLCN1, LRP4, PPP1R27, XIRP1, TNIK, NKAIN3, QKI, MAP1LC3B, HNRNPM, SBK1, HERC1, KCNQ5, HECTD2, TRIM7, HCN1, HEMK1, TLE1, SMCO1, PFKFB3, MCF2L2, MAMSTR, JUN, FANCC, B3GNT5, CTNNA3, KCNJ2, HADH, XIRP2, TPCN1, SLC38A1, HNRNPDL, EIF1, WDPCP, TRIO, NFE2L3, MYOT, NDUFC1, GCLM, NRG2, CPT1A, PEBP4, G0S2, HIVEP3, FBXO22, RHOBTB3, SH3BP5, CDH13, MB, ESCO1, MAPRE2, MICAL3, XYLT2, TMEM182, WWP1, ARHGAP21, SQSTM1, TENT5A, SLC60A2, IL12RB2, CASQ1, ZC3H12C, DLG2, PDLIM5, TNNC1, PTPN11, HK1, MTX2, SYNE1, GLRX, MYLK2, DIP2C, MBNL1, TTC19, ZSCAN31, ESR1, TXNIP, PIK3R1, MAN2A1, AHCYL1, ITGB6, RAB12, SLC3A1, C14orf39, OTOGL, TMEM108, STAT3, PPP2R5C, FBXO34, AMMECR1, FBXL13, PLIN5, PDE8A, TRPM7, ABCA1, FEZ2, NT5C2, PPP1R3C, IL17D, HIF1A, LCOR, ELL2, CEBPB, HS3ST5, UNC13B, TNNC2, ZFP36, CMSS1, TSPAN7, LMOD2, PPP3CA, JAK1, DTWD2, PALMD, CAP2, SLC44A2, ZNF608, GSE1, ICE2, EXOC6, ETS2, ACSS2, INPP5B, ANKRD28, CHRNG, IL1RAPL1, CDIN1, SSBP2, SH3BGR, ENPP5, LMCD1, LRP1B, SPPL2A, SCAI, ENO3, IGFBP5, ZNRF2, GABPB2, LARGE1, DOK5, POLR2A, R3HDM1, ACTN4, MYL3, SFMBT2, NR6A1, KLRG1, BZW2, RAB11A, STAG3, AGL, P4HA1, ZNF516, PMP22, EPB41L4B, LRRC8D, SGMS1, ZNF680, SMAD3, GBE1, THSD4, HOOK2, H3-3B, MARK4, VEGFA, TESK2, ZNF521, DRC8, ATP1A2, NR4A1, DDX5, SLC11A2, ZNF780B, TRAK1, RTN4, HSPB8, CCNYL1, TPM1, ITPRID2, ABCA9, RUSC2, CLIC5, EXOC4, ABCA5, PPP1R12B, FOXP1, IL6R, XPO1

Column: res-133-791-s002.xlsx-Type_I_Myonuclei_DEG-Cluster_5
Genes (1107): USO1, PPARA, CCDC32, TNNC1, NET1, PLEKHB2, AQP4, FILIP1, KCNQ5, USP54, HSPG2, STX8, SLC12A6, SMTNL1, SLC25A36, MAGI2, ARHGAP44, FKBP3, CRY2, DHTKD1, PMEPA1, CRYM, SRSF5, MAPRE2, NPHP1, SH3D19, SLC16A4, DAG1, GLRA1, KALRN, OVOL2, NUAK1, SMCO1, OSBP2, HIVEP2, ATXN7L1, MYOM3, DDX50, SCARB2, DENND2C, UQCC1, CKM, SYNM, DES, PLCL2, GBX1, ZNF644, SLC22A4, NFIB, TMEM70, SYTL3, SLAIN2, PREPL, COBL, ENTREP1, TYW1, CCDC144A, GTF2I, PKDCC, SUCLG2, VOPP1, RNF150, KLF15, CDH20, PPP2R3A, MFN2, YIPF4, ZNF254, BMPR2, ACSL1, DST, CLTCL1, PFKFB3, CFL2, GLYR1, MRTFA, SF3A3, PPDPFL, PJA2, SNAP23, NCEH1, KPNA3, ARHGEF10L, MBTD1, ACSS3, PDXDC1, HS3ST5, SSU72, TAOK3, TAS1R1, BLCAP, ARL6IP5, RSU1, MROH7, SLC7A6, ESRRA, TGFBR3, UBR4, USF3, BACH1, RETREG1, ZBTB20, FBXL13, KLHL24, USP47, MEIS1, TNNI3K, LIN52, ICA1L, ZC3H6, SSBP2, PACRG, MLLT6, XIRP2, ST3GAL6, SYNPO2, LCA5L, TNS3, NIPSNAP3B, GNAL, ASH1L, POPDC2, TSC22D1, CADM1, OSBPL3, ANO5, ASB11, PRH1, TSPAN8, GNG7, ANAPC16, CAPN7, ZNF84, AP1S2, SCML1, NKAIN3, ACSF2, SOD2, NFIL3, LRRC39, KANSL1, FYCO1, SLC19A2, ARK2C, IL1RAPL1, ANXA11, KCNJ2, HACD3, SH3BP5, MTERF1, ARHGEF3, DOCK4, CARS2, LRRC38, UCP3, SLC38A2, LIMCH1, IDI1, UGGT2, TM2D3, PARVB, UNC5D, TMEM108, SLC8A3, FKBP5, CNNM3, PRKCE, ARHGAP10, MTMR3, CHST3, PAIP2B, XPO4, ASB15, TAPT1, PLPP3, TNS1, NRDC, MAPRE3, GPI, AHCTF1, PALM2AKAP2, FBXO11, PTPRQ, USP15, SLC24A3, SLC44A5, GYPC, HPN, KLHL41, ACSS1, ACVR1, SPTBN1, CUX1, MAOB, FAR2, PADI2, NUDT3, GALNT11, EXOC4, DLST, ANKRD23, SPECC1L, FNIP2, ITIH2, NRIP1, PFDN1, PDLIM5, PRKAA2, PRKD3, FHL1, TBL1XR1, GPAM, MYO5A, NRG2, RBBP7, C1orf21, GOLPH3L, TERF2IP, ZDHHC14, TMEM38B, SH3RF3, OTUD4, REEP3, USP37, NEDD4L, FBXW7, ODAD4, CEMIP, PPP2R2D, NOS1, FAXDC2, ITPR2, SLC43A2, HIPK3, EMG1, SHLD1, TSHR, CALD1, ATP8A1, ABCA10, ASB8, IGFBP5, BCAS3, MCF2L2, HIVEP1, ANKDD1A, SMPX, LAPTM4B, RBM20, UPF3A, ATF7, THRB, GREB1, ACACB, AHNAK, RAPGEF2, SPIDR, CA3, NXN, AGBL3, AHI1, HADHB, SLC40A1, TRIM7, SLC25A26, HNRNPDL, LARP1B, SUPV3L1, TENT5C, ZNF536, KDM4C, DCAF8, IL12RB2, DAPK2, QKI, KLF13, PHYHIPL, ABCA6, RUNX1, OPHN1, DGKB, SPAG16, PSMD11, GIPC1, SFXN2, RTN4RL1, PGP, ECPAS, XYLT2, TPM3, NR6A1, ACTN2, AUTS2, PLEKHF1, CEP128, ATG7, PTPN4, ECHDC3, CCDC196, MPV17L, PPP2R1B, G3BP2, ABHD3, INTS6, GOLIM4, TRIM55, MLXIPL, LIFR, IL3RA, GDNF, GABARAPL1, GALNT17, ZNF586, SP4, DOCK10, SYAP1, ARRB1, RTN4IP1, PCSK7, NYAP2, GLUL, TRAK1, NSD1, CUTC, CAMKMT, PRRX1, PTTG1IP, RFTN1, KCNB1, CPEB3, MLF1, ACTA1, SYNJ2, DNAAF9, RHOQ, LRP6, ACACA, RBFOX2, CRIM1, EPC1, MCU, CRK, HADHA, NCOR2, SPEN, GLIPR1L1, TOB1, HOMER1, ZBTB38, MBNL2, SPRTN, TMEM233, FILIP1L, UBAP2, SNTA1, HADH, ANTXR2, GMPR, MYH7B, MYH7, RIF1, SPATA22, ABI3BP, ABCC5, TRIM25, FHOD3, CASQ1, MPC1, C1RL, MOB3B, VPS13A, ACYP2, BCAT2, ATCAY, KAZN, PSMD8, MACROD2, SPSB1, LMOD3, APOBEC2, TEAD1, FMNL2, CMSS1, MBNL1, TTC19, DND1, OTOGL, CREB5, PLEKHM2, BABAM2, ATP2B1, ELL2, NRAP, ASAP3, SETD7, ZNF718, ITGB1, NCALD, MN1, ZMIZ1, RRAD, SEPTIN9, UNC79, ESYT2, PLIN5, TP63, USP9Y, SMARCA2, FAM13C, RIN2, ARHGEF12, MFGE8, UTY, EYS, JAK1, AQP7, SLC26A2, B3GALNT2, CELF2, RAD51B, APBB2, FCHSD2, CHMP1B, LRTM1, CPEB4, NREP, HCN1, MAP4, ARHGAP26, LPIN1, PIK3R1, UACA, KCND3, LRRC7, RAB12, SEC31B, FAM184B, PDK4, TOR1AIP1, AGPAT3, SGCG, ME2, FGD4, COA1, GRIA4, SUCLA2, ABCA9, ICE2, GOLPH3, OXCT1, TTC7A, SLC25A33, RIPOR2, COQ10A, PPTC7, INPP5B, RSPO3, SLC25A4, MRLN, PGCKA1, KLF12, PPP1R12B, KIF21A, ITGA7, NDUFA10, ABCB4, NIPSNAP2, ANKRD39, RETSAT, PGM1, TNNT1, ITFG2, TNPO1, PAM, BCL2L13, NDUFC1, TBC1D8, NNT, PPM1L, DPF3, DPH6, ADARB1, ERBB4, TRMT11, TMEM38A, SPTB, LGR5, AUH, CDK8, PPARGC1B, LZTFL1, SIX1, ADAMTS19, FERMT2, HIPK2, MYLIP, FHL3, HECTD1, ZBTB16, EXT1, FAM151A, ATXN1, EPDR1, ARHGEF6, NFE2L3, SMG1, LPP, BTD, ETV6, EEF2K, OSBPL5, UBC, SAR1B, ZEB1, DNHD1, SLC9A8, LPL, FOXN2, KCNMA1, PLEKHN1, HIF1A, ACO2, TSC22D3, RUFY3, SEMA6C, SLC22A5, MKNK2, AGL, PIAS2, GAS2, EVA1C, COL21A1, KMT2C, RYR1, SLC15A4, SKIL, ARSG, SLC25A25, MT2A, RIGI, CADM2, MRAS, RNF168, ACTG1, ZNRF1, GTF2IRD1, CCR3, UMAD1, UGP2, TCF7L1, NCOA3, TMEM140, MAP2K6, H3-3B, C19orf12, MRTFB, LRRK2, NAALADL2, POLA1, TRIM13, RPTOR, FOXP2, CD46, PNPLA7, PLN, ZNF462, ELL, XPO1, IST1, LCOR, RNF157, APPL2, ENOSF1, MYOZ1, EPB41L4B, CBFA2T2, MTAP, MED13, JARID2, DOK5, SERINC5, FREM2, CHAD, ZNF213, MYL3, NFIA, EPM2A, CLASP2, IGFN1, PHTF2, CDIN1, PLCL1, EYA4, CEBPD, BCL6, MGST3, CACNA1S, GPT2, STAG3, PELI1, TCAIM, MIA2, MIB1, EEA1, PPP2R2A, PER3, AMPD3, SCN1B, LRRC8D, CFLAR, DUS2, TBC1D22A, CPT1B, ESRRG, SMPDL3A, FXR1, FAM168B, MYOT, ANKRD2, WWTR1, PM20D2, ZNF91, SMAD3, SLC7A6OS, RPA3, SIPA1L3, SNED1, MRPL15, KLHL31, PRRG1, SYNE2, P4HA1, PIGB, SF1, SNTB2, RAMP1, DENND6A, PKN2, CHP1, BDH1, SLC44A1, AMMECR1, WBP1L, GPCPD1, FAT2, RNF34, SPPL2A, CRADD, EPS15L1, CYB5R1, SLC44A2, L3MBTL4, GAB2, HS6ST3, POLB, PPP1R3A, SH3BGR, VWA8, NKAIN2, MPP7, WLS, PALMD, FAM120A, ZNF248, FAM47E, RBFOX1, FN3K, DEPTOR, WWOX, HNRNPL, MYF6, KCTD1, NELFCD, BMERB1, LYPLAL1, ZBTB43, LRIG3, DCAF5, SLC20A1, ACOT11, SLC25A21, HECTD4, PSEN1, STX12, NUP160, STRBP, TEF, ABCA1, NUMB, CLIP4, NRG4, DIAPH2, MT-CO3, RUSC2, DGLUCY, GGT7, PMP22, PHACTR1, LMCD1, IDI2, TAF4B, ADGRA3, PHKG1, ROBO1, SMIM14, TPM2, PDS5B, PHC2, MRPS5, DDX60L, EGFLAM, EGFR, PBX1, ERBIN, STK17A, STK33, SLC25A13, PRAG1, AASS, ZNF532, CFAP61, SMTNL2, SMYD1, RNF144B, ANKH, BICC1, COLQ, NBEAL1, TRIM63, DLG5, FAM53B, SH3RF2, COL4A3, PDE3A, LDLRAD4, ALK, TAF1, TTN, SLC66A2, CYREN, TBC1D14, FNDC3B, ATP6V1A, ALDH6A1, SYNE1, CTBP2, ZNF609, PRKAG2, CAVIN4, PER1, HSPB1, ZMYM2, ZFPM2, PPP1R27, PDE7A, AIG1, NR2C1, RPL31, NAV2, AMPD1, GNAS, MLXIP, ZMYND8, RMND5B, PLCB4, BMPR1A, SMOC1, AOPEP, CREBRF, SERPINB6, OSBPL11, WDPCP, GAPDH, SACK1B, NT5C3A, UNC13C, SH3GLB1, KLHL28, SRPK2, PCSK6, PSMD5, BTG2, ADAMTSL4, DUSP10, PCGF5, RB1CC1, LIMD1, GPATCH8, ARX, SACS, KAT8, BCL2L14, COX5A, GPSM2, PDE4B, FBXO22, LMBRD1, FEZ2, LPCAT3, ABCC1, DOK7, TANGO2, MED13L, TOM1, CAB39, FIRRM, SIK3, DNAJB6, PKIA, IP6K3, MYL2, SORBS1, RFX7, SEMA3C, F5, ALPK2, NEXN, GET1, CASTOR2, RTN4, PRKCA, SLC25A18, ZNF235, ANKUB1, DLG2, IL6ST, ABLIM2, MRPL23, HES1, ARPP21, SETBP1, PER2, PPP1R16A, ZNF280D, MSR1, PIBF1, BCAR1, HOGA1, CRTC1, DIP2C, TBC1D1, DRC8, FAM120B, CHFR, FOSL2, SEMA4D, MYBPC1, ULK1, ARID5B, UBXN2A, AKAP9, WIPF3, ABHD2, SELP, CENATAC, ADSS1, CDC14B, CEP170, LRRC37A3, GTF2IRD2, SLN, PCNT, SLC36A2, SLCO5A1, MYLK2, USP3, PDE4D, BCAR3, ACTN4, NR4A3, SQSTM1, CD47, MED9, ANKRD12, MYO18B, HDAC9, AAMDC, MYL1, PLXNA4, PDLIM3, SLTM, RAB1A, C10orf71, FBXO32, ANGPTL4, RIC8B, FHL2, SLC22A23, NIN, POLR2J3, SLC16A3, MEF2C, USP36, TMEM182, SEMA6A, NPAS2, ASB5, PLPP7, SSPN, UBE2QL1, GRIP2, FHIT, NEDD4, AMOTL1, RNF19A, SFTPD, CLIC5, FLRT2, INPP4B, PC, NT5C2, LNPK, PLAAT1, PDLIM1, TARBP1, RHEB, SLC38A1, PPP2R5A, GRB10, RAB28, CAMTA1, ZBED5, SCN4A, HP1BP3, RORC, RASGRP3, BTBD1, ME1, ZC3H7A, MARF1, DAB2IP, NEB, RALGAPA1, ANK1, MT1X, PARN, FOXO3, ARHGAP42, KIAA1217, OARD1, TMT1A, RYR3, RFX3, MB, CALCOCO1, NDUFB9, FOXO1, GPBP1, BRD4, IRS2, PLPP1, MVB12B, FABP3, CLDN14, WSB1, TPRG1, GTF2F2, PDE4DIP, GOLGA4, ACADM, SCAI, ATAD2, RASSF8, TNKS2, POPDC1, MANBA, ERAP1, CSRP3, ATP5IF1, PACSIN2, TLN2, ADCY2, TMEM65, CBR4, HMGB1, CEP85, TENT5A, PLEKHG3, BNIP3, TCF12, FBXL20, GCNT2, JUP, ARL17B, TRPM7, FANCC, CDC42EP3, ATG14, CRYBG3, SPG21, TCAP, TMEM266, RBL1, NFATC1, NAA50, WDR48, FAM217A, BMAL1, BNC2, TCEA3, SAMD4A, MLYCD, MICU1, ENAH, CAMK2B, ZDHHC2, CPED1, IL6R, ZFAND5, TTC28, PLCD4, PPP1R3C, ABCC4, ETFDH, ARRDC2, PPP2CA, RAP1B, TMX4, CTIF, TMTC1, SH3PXD2A, TMEM135, ANKRD11, HDAC4, SLC7A2, KCNS3, BZW2, G0S2, ALPK3, MAP3K20, ZNF189, LAMB1, DPYD, GREB1L, ATG10, CDKAL1, HBP1, BCKDHB, SFMBT2, CBR3, GDAP1, TMEM245, SPOCK1, SCART1, HNRNPU, CCDC57, CAND2, AFF4, EGF, SIK2, CTH, GNAQ, MALT1, CCDC91, SUMF1, TNRC6B, PPM1K, ATP2C1, SPATS2, ZNF106, EEPD1, SORT1, TECRL, LARGE1, IL1R1, PTPRG, TLE4, HOMER2, SPDYE21, SLC39A11, ERCC8, GABPB2, NRP1, HDGFL3, SCN3B, DAB1, C1orf198, TNNI1, JAK2, CCDC141, FHIP1A, HECTD2, NFAT5, PPFIBP1, SCAP, ASB2, FBXL4, VTI1A, SIVA1, ANKAR, SBK1, OPTN, PLEC, BKGD, RPS6KC1, NCOA1, SCARB1, TACC2, UQCRH, CALM2, PGM5, TMEM164, EMC3, POR, CYTH1, MYOM1, TXNDC11

Column: res-133-791-s002.xlsx-Type_I_Myonuclei_DEG-Cluster_6
Genes (686): ZNF710, MYOZ1, SBK1, RPS24, ARPP21, MYBPC1, UBC, NME9, ZFHX3, COBL, TNNC2, TSPAN8, DISC1, EPHB1, COL4A3, STK40, RUNX2, NEDD4, SOX6, RBL1, NTN4, YAP1, ABCC1, HNRNPDL, GABPB2, CCN1, RARRES1, PDE8A, PTPN3, PERM1, CCDC39, GRAMD2B, ATP6V1F, COX6A2, JUN, COQ9, ZNF556, HSPB1, P2RY14, RALGAPA1, NCAM1, FOXP1, N4BP2L2, SEMA3C, VEGFA, ITGB6, ILRUN, LGR5, TNNT1, GATAD2B, GTF2IRD1, YPEL1, SLC20A2, PPARA, SPPL2A, BCL6, DHX32, ZHX2, ATP13A4, TSC22D1, SLC7A6, MYO19, SLC25A4, ATP5PF, BCO2, MAML3, LRRTM3, SMYD1, GFOD1, SLC7A2, SLC19A2, PLA2G4C, SIRT2, SPRED2, AHCYL1, PER1, TMEM120B, PDE7B, NBEA, ANKRD9, TEP1, LARS1, UACA, CKMT2, MT-ATP6, AGBL3, ANKRD39, MARK4, ANAPC16, DRC8, SEC14L1, HES1, GPAM, PADI2, PPP1R27, CASQ2, ZNF44, PFKFB1, RNF157, CCDC32, FNIP1, ANKRD17, KLHL41, STARD13, BDP1, CMYA5, CRYM, SFRP4, SIK2, MT-CO3, NCALD, PTEN, NREP, OTUD1, FAM168A, HPN, NR4A1, CD302, MAP3K14, EPHX1, GLIS3, ZNF780B, DTNBP1, TRIO, FHL3, WIPI1, OTUD4, NCOA3, SQSTM1, MICU1, MAOB, DNAAF9, PRICKLE1, B4GALT5, FBXO10, UPF3A, GCLM, CCSER2, PRKCE, TMEM38A, MYOZ2, MFGE8, TM4SF19, HOOK2, VOPP1, NXN, TMEM38B, WDR37, FHIT, TFEB, CRIM1, IRAK2, ART3, PSTPIP2, PKD2L2, UNC5D, MRS2, ESR2, ENPEP, SSH2, LRRC39, SYT2, TENT5A, RPLP1, STRIT1, CGGBP1, ESCO1, FAM13C, PRSS23, MT-ND2, TEAD4, MYOM1, PEBP4, MYH7B, CASTOR2, AHNAK, RBMS3, XPO1, NFATC3, TRPM7, TTC39B, ATP5MJ, COX5B, EMC3, TBC1D1, B4GALNT3, NDUFS1, IP6K3, XPO4, TXNIP, HEMK1, PTPRQ, STAG3, MPC1, ACOT11, HIPK4, ATOSA, HK1, CBL, MCU, MCF2L2, SORT1, PPP1R3A, SYNE1, DOCK10, QKI, CKM, SMTNL2, FLRT2, COL13A1, KCTD8, MCL1, PPP3CA, SH3RF2, EMG1, LRRC2, CYREN, TPT1, UBE2H, BSG, NKAIN2, BCL2L14, MAMSTR, SPOCK1, GPD2, ESYT2, SLC25A13, MYL2, AHCYL2, ALK, TMCC2, SLC60A2, FASTKD1, AGTPBP1, AGL, AVIL, ATP5MG, SLC16A10, MCEE, CDH13, MYL3, LRIG1, IL12RB2, COLQ, OSBPL11, PGM5, PDE4D, SF3A3, MT-CO2, IL6R, SLC12A6, SLC24A3, TMEM164, PPP3CC, ACAT1, CHP1, FHL2, PPARGC1A, EYA4, CCNYL1, RPS6KA5, FKBP5, AKAP1, MT-ND4, TRIM72, SLC16A1, SLC16A4, MT-ND3, AFF4, TGFB3, SORBS1, CC2D2A, ZNRF2, IBTK, CEP83, GLCCI1, CC2D2B, CYP4V2, DDX17, RAB11A, GAS2, FANCC, CRYAB, RBFOX1, SLC16A7, SLC8A3, MGA, MPP7, CYSTM1, MYH7, HSPB8, B3GNT5, RASA4, GRIP2, GTF2F2, EGF, TTC7A, EXOSC7, ACSL1, ACTN2, ETF1, ANKRD28, VDAC3, RFX3, SDHA, CAMK2D, KCNQ5, LRRC38, SLC38A1, SYTL3, VPS8, WSB1, ABCA1, DGKZ, TLE4, COL21A1, ITIH6, PATJ, ALPK3, SLC35F1, MMP2, MT-CYB, NBPF26, ACSS2, HS6ST3, PAM, SFXN4, PRKAG2, ST3GAL2, PDE7A, LARP4, MAGED1, MYOM2, RASGRP3, RPL3L, ASAH1, ACADM, BLCAP, GHR, CEBPB, CNNM2, MTSS1, ACOT8, GNPTAB, OGDH, IGFBP5, DIAPH2, PPP1R3B, CHCHD3, HS3ST5, ASB18, SGCE, SEPTIN9, LPP, BACH1, MYOT, SLC22A3, SFMBT2, RRAD, FEZ2, ATP1B1, IFNGR2, NFYC, POLR2A, LMOD1, NFIC, ELL2, ABHD3, CCDC63, SACS, SLTM, ATP2A2, NIBAN1, SLCO5A1, UBE2G1, ATP1A2, GOLGA4, NEDD4L, ASTN2, MVB12B, FMNL2, SLC1A4, PHYH, ANO5, EGR1, NT5DC3, OXNAD1, MBP, TMEM135, NCOA2, MIPOL1, MAP2K6, ETS2, GSE1, SLC25A36, CEP85L, FBXL13, PRKD1, AR, RYR3, IFNAR2, PIGB, INPP4B, IL10RB, ANKRD26, MGST3, EYS, THRB, AMPD3, HECTD2, AP1G1, NBEAL1, PEX5L, RHOBTB3, ABCG1, SIM2, UQCRC2, NHLRC2, MAN2A1, CADM1, SGCD, ZDHHC13, SESN1, ENOX1, CCDC3, OBSCN, DYNC2I1, AOPEP, GABRB2, SOCS7, NR3C1, LAD1, GAB1, MYLK4, SRL, JAK2, AGBL1, MAPRE2, PIK3R1, TPP2, ANK1, IGF2R, SOBP, SGCG, IFRD1, SLC25A42, MROH7, NNT, ESRRG, BTG2, NRG2, CISD1, DGKD, ANKUB1, HDAC5, DAAM2, NFE2L3, SMAD9, ATP2A1, RBM24, FOXP2, VWA8, SETX, NRP1, TFPI, GLIPR1L1, CDIN1, MLXIP, ANTXR2, HBB, EPB41L4B, MYL11, EMC10, ZNF106, ZNF827, FNIP2, YPEL2, CA3, SKIL, ADCY2, PPM1L, TRIM63, ABLIM1, AZIN1, MIMS1, FSD2, GTF2I, IFT43, ABCA10, YBX3, MOB3B, ADK, HHATL, NR6A1, EPB41L5, RC3H1, RNF213, TTN, SSBP3, COX5A, SLC4A4, PARD3, ANKRD1, UGP2, BAG3, HDDC2, PDLIM5, SRA1, RFTN1, CSRP3, DEPTOR, MED12L, RORA, CPT1B, PIK3R3, VPS13C, C14orf39, KCNN3, NRIP1, SLC22A4, TMEM108, NPHP1, PDK4, KLF13, TESK2, ANGPT2, SLC25A34, PGM1, PILRB, TNNC1, PID1, ADGRA3, WNT9A, ASB2, IDH2, TOGARAM2, VCL, ME1, RNF150, XIRP2, FTCDNL1, CD36, RDX, RIMKLB, CEP192, ZNF609, RPL37A, HIF1A, SLC7A6OS, SH3PXD2A, CFAP61, BICD1, PARM1, PLPP1, PPFIBP1, FABP3, NKAIN3, RELL1, ZNF638, MDH1, ARSB, DLG2, WIPF3, PDE3A, TBC1D8, KIAA1671, TCEA3, MDM2, DENND2C, DNAJA4, ATP1B4, ZNRF1, HERC1, FGF13, BICC1, IER5, NMRK2, SUN1, FOS, RIF1, GOT1, ANOS1, TEAD1, PALMD, MTX2, ESRRB, ME2, HDAC4, OTOGL, TRAK1, FTL, LRP1B, SCARB2, CEMIP, ICE2, ARHGAP10, MYO1E, ANKH, LRMDA, TMTC1, OVOL2, RALGAPA2, MLIP, FGD4, GBX1, NDUFS7, CAND2, PLXNA2, PRUNE2, CHCHD10, ALPK2, IMMT, SLC43A2, GREB1L, MAP3K20, PNPLA7, KCP, SIRT5, TET1, IMPA2, CMSS1, TP63, BEST3, FBXO40, NNMT, MT-ND1, ADCY9, LRRFIP1, CUEDC1, H3-3B, NDUFB9, AKAP9, MYL1, BACH2, PPTC7, JAK1, HNRNPH1, SAMD4A, GLRX, GRIK1, PRRX1, CCR3, TMEM182, PRKG1, PPP1R3C, SUFU, ZNF423, CAP2, DST, IGF1R, SGMS1, ERRFI1, FOXO1, FGFR1, RIN2, RILPL1, XIRP1, REV1, LRP11, ZNF875, SLC38A4, MB, MIDN, OSBPL9, FILIP1L, PFKFB3, UMAD1, SLC11A2, ZNF385B, MYL6B, TMEM65, MSS51, SRSF5, KBTBD12, AQP7, CECR2, DUSP1, UBTD1, LMOD2, MEF2C, KCNB1, ABCC9, ANKRD23, PFKFB2, FAM184B, MTUS1

Column: res-133-791-s002.xlsx-Type_I_Myonuclei_DEG-Cluster_7
Genes (499): ASB9, PPFIBP1, CDH13, ZNF516, IGF1R, SCFD2, MAST2, PCNT, RPL31, GPLD1, ANKRD23, INSL6, GLRA1, SMAD9, PDLIM1, FHL2, CORO1C, XPO1, ALPK3, PDLIM5, ATP6V1F, PLCD4, CLCN1, ACAT1, ITPR2, SIK2, MACROD1, PDE3A, TRIM63, ABHD3, CRYM, SMAD3, PCDH9, DNAAF9, CYB5R1, PCGF5, EIF4E2, YBX3, FOXN3, RCL1, CCDC63, ATG7, HP1BP3, SLC7A6, UNC13C, ZMYND8, MYLK2, ANKS1B, PRKCE, MYH7B, NDUFV3, CA3, RUNX1T1, SOCS7, GULP1, SH3D19, HDAC9, RNF150, HIVEP2, TBC1D8, ZDHHC2, KCNMA1, CENPP, KIAA1671, PPP1R3A, L3MBTL4, ALPK2, RYR3, SCN9A, BCL2L14, SNTA1, ENAH, ZXDC, GABPB2, ACTG1, MYH6, KIAA1328, SLC25A4, CFAP61, DNAJC1, MICAL3, FLRT2, SLC25A36, SYNPO2, RIGI, STAG3, ADGRA3, VCL, PALMD, CEMIP, RUSC2, SMYD1, KLF12, NCEH1, KCP, DTNA, FRY, KLHL24, FAM184B, ZNF106, DRC8, RNPS1, SLC38A1, TMEM65, RAB11FIP3, SRSF5, FBXO32, EPM2A, BEST3, PPDPFL, PTPN11, ACACB, SNAP23, ECHDC2, TRAK1, UGGT2, AMMECR1, PDK4, MT-CO3, DNM1L, GBE1, ADAMTSL4, EGLN1, SUMF1, SLC9A8, NFAT5, XRRA1, KCTD8, NT5C3A, ROBO1, PKDCC, USP54, ICA1L, TBC1D4, DPF3, LARP1B, SCN1A, NEDD4L, ACVR1, MYOM2, ARHGAP42, SLC25A33, ZNF197, SFTPD, ACSM6, SAMD4A, MALT1, IL1RAPL1, WSB1, SLC27A1, JPH1, COL10A1, AQP4, USF3, ABCA1, MYOM3, ZNF423, SEMA6A, PARM1, APBB2, SACK1B, GALNT15, NOS1, SLC25A34, ABCA10, ANKRD1, ANKUB1, PIGB, CTNNA3, AFF1, STK17A, ANAPC1, FUS, LRP1B, MROH7, PPP3CA, RPTOR, SIRT2, MCU, AKNAD1, GADD45G, CKM, MYL12A, SF3A3, ACOT11, TERF2IP, SLC16A10, PALM2AKAP2, GBX1, CSRP3, RASGRP3, SLC22A4, PRRX1, EYS, ZNF280D, NRG4, PPARA, DGKB, NR3C1, MAPDA, TMEM120B, NYAP2, CCR3, TOB2, AP4S1, LRRTM3, BCL2, SLC16A4, SACS, PPP1R3B, LANCL2, TEAD1, ARG2, LRRC7, SLC3A1, CNBP, MT-ATP6, RNF122, CCDC196, AMOTL1, PRKCA, FKBP5, DNHD1, TECRL, SUCLA2, CAP2, RBM20, MB, UPF3A, LDHC, MLIP, KLHDC1, SPAG16, HECTD2, TPT1, CNST, SPDYE21, SBK1, TMEM266, MAML3, AKAP9, YPEL2, ANKRD2, UMAD1, MFSD11, TSPAN7, G3BP2, RIF1, GAREM1, TCEA3, ROCK2, LMOD2, TENT5A, HNRNPDL, HNRNPH1, NME9, LAD1, SLC22A5, SIX1, ADAMTS19, MT-CO1, VGLL2, CADM2, GPATCH8, DYSF, ART3, FBXO34, SNX1, SLC24A3, FBXO22, HS6ST3, SOX6, GPSM2, LDB3, IDI1, CEP85, ASTN2, CALD1, FGD4, PTPRQ, ANK1, MEIS1, SLC2A12, MYOT, BLCAP, SLC16A7, SLC25A18, RASA4B, FMNL2, PFKFB1, ZFAND5, ASB2, THSD4, BRINP1, DOCK3, SGCE, ZNF407, ANAPC16, EYA4, IFRD1, KIF1B, SLC16A1, G0S2, TAS1R1, CRIM1, ETFDH, NFIB, RALGAPA2, PAM, HMGN1, ABTB2, JAK1, HIF1A, BSG, SIRAL2, MAPT, HDDC2, MAMSTR, EXOC4, IDI2, ASB5, DTNB, SLC43A2, PDLIM3, TFPI, ME1, BCKDHB, PLEKHH3, LPIN1, ZNF385B, C14orf39, GLUL, SRRM2, PDE4A, YEATS2, IL3RA, ZDHHC14, EPB41L4B, CNNM2, ITPRID2, SH3RF2, EGF, EMG1, PRH1, PIK3R1, KLF13, ZRANB3, CEP128, OLA1, SLTM, PDZRN3, RFX7, HOOK2, ZFPM2, F5, PID1, CIPC, WDPCP, VEGFA, PSME4, PCSK5, RDX, FGF13, NT5C2, FAM217A, MICU1, GSE1, SMOC1, TMEM108, TPM2, GRIP2, RETREG1, ZSCAN31, SHLD1, BIN1, COLGALT2, HPN, PPP1R3C, OTOGL, ENDOD1, MRAS, CCDC171, NKAIN3, ENPEP, MYOZ3, RYR1, ACSS1, MT1X, TUT4, IL17D, DNMT3A, SLC7A6OS, CCDC141, ERRFI1, CELF2, NFIA, MT-ND3, MYL1, PUDP, RGN, COL4A3, HADHA, NNMT, TLE4, ATP2A2, NDUFC1, EEPD1, PTS, FOXP2, TEAD4, KCNB1, PDE4D, PPM1K, IRS1, ANO5, TMEM135, CAND2, KIAA1217, PDE7A, RIC3, GREB1, ITGB6, NMUR2, DIAPH2, TLE1, BICD1, METTL25, PER3, R3HDM2, GRIA4, XPO4, MCF2L2, SNED1, RPA3, KLHL31, SLC25A21, ANKRD39, CMSS1, ESR1, B3GNT5, SPIDR, C12orf75, EXOC6, AHNAK, SLC44A2, DOCK4, TENM3, ADIPOR2, TECR, PLN, BNC2, PLIN5, MATN2, TRIM72, PAIP2B, MAP2K6, ZBED5, SFMBT2, TNK2, ESCO1, THRB, UNC5D, IGFN1, FOXP1, ST3GAL1, SLC22A3, DOP1B, WIPF3, TFB2M, KLHL41, SSBP2, KIAA0825, RSRP1, ZNF385D, OPTN, GDNF, FOXO1, FANCC, TLN2, EFCAB13, PRKAA2, PRKAG2, HADHB, LRRC8D, BTG2, TMEM178B, BCL6, RHBDL2, CPVL, RAB10, IL6R, CYP4V2, RERG, GCNT2, HS3ST5, MYL2, DNAJB1, FAM151A, CRPPA
